Paper: PMC13581598 (part 13 of 15)
Gene lists read by software from the paper's tables and supplementary files (Rummagene). Names were converted to human gene symbols, whatever the organism studied; row order is not kept.

Column: 41586_2026_10877_MOESM15_ESM.xlsx-24mo_-_CDM4_-_Group2-Unnamed_5
Genes (927): A1BG, ACAT1, ACO2, ACOT13, ACTB, ACTG1, ACTN1, ACTR2, ACTR3, ADCYAP1R1, ADGRG1, ADH5, AEBP1, AGT, AK6, ALDH2, ALDH9A1, ALDOC, AMFR, ANAPC11, ANAPC16, ANOS1, ANXA5, ANXA7, AP1S2, AP2B1, AP2M1, AP2S1, APLN, APLNR, APLP2, APOE, APP, AQP4, ARL2, ARL3, ARL6IP1, ARL6IP5, ARL8B, ARLN, ARPC2, ARPC3, ARPC5, ARPP19, ASAH1, ATOX1, ATP1B1, ATP1B2, ATP5F1A, ATP5F1B, ATP5F1C, ATP5F1D, ATP5F1E, ATP5IF1, ATP5MC1, ATP5MC2, ATP5MC3, ATP5ME, ATP5MF, ATP5MG, ATP5MJ, ATP5MK, ATP5PB, ATP5PD, ATP5PF, ATP5PO, ATP6AP2, ATP6V0B, ATP6V0C, ATP6V0E1, ATP6V1D, ATP6V1E1, ATP6V1F, ATP6V1G1, ATRAID, AURKAIP1, B2M, BAALC, BANF1, BCAN, BDH2, BEX3, BHLHE40, BLOC1S1, BLOC1S2, BLVRB, BNIP3, BOLA3, BRI3, BRK1, BSCL2, BST2, BTF3, BUD31, BZW1, C11orf58, C12orf57, C18orf32, C19orf53, C1S, C1orf122, C1orf54, C6orf62, CA2, CALM1, CALM2, CALM3, CALR, CANX, CAP1, CAPN2, CAPNS1, CAPZA2, CAPZB, CAST, CAV1, CBR1, CBX3, CBX5, CCL2, CCND2, CCNI, CD164, CD38, CD59, CD63, CD81, CD9, CD99, CDC42, CDK2AP1, CDKN1A, CEBPD, CETN2, CFI, CFL1, CHCHD1, CHCHD5, CHMP2A, CHMP5, CHPF, CHURC1, CIAO2B, CIRBP, CISD1, CKB, CLIC4, CLTA, CLTC, CLU, CNBP, CNN3, CNPY2, COA3, COA5, COMMD6, COPE, COPRS, COPS8, COPS9, COX14, COX16, COX17, COX20, COX4I1, COX5A, COX5B, COX6A1, COX6B1, COX6C, COX7A2, COX7A2L, COX7B, COX7C, COX8A, COXFA4, COXFA4L3, CPNE3, CRIPT, CRISPLD1, CRYAB, CSDE1, CSNK2B, CSRP2, CST3, CSTB, CTNNA1, CTNNB1, CTSB, CTSD, CTSH, CTSL, CUTA, CXCL14, CYB5R3, CYBRD1, CYCS, CYP51A1, CYSTM1, DAD1, DAZAP2, DBI, DCTN3, DDB1, DDIT4L, DDR1, DDT, DDX24, DHRS7, DHX30, DKK3, DMAC1, DNAJB6, DNAJC8, DNER, DPM3, DPY30, DPYSL2, DRAP1, DSTN, DUT, DYNC1I2, DYNLL1, DYNLRB1, DYNLT1, ECI2, EDF1, EEA1, EEF1A1, EEF1B2, EEF1G, EEF2, EFEMP1, EFHD1, EID1, EIF1, EIF1B, EIF2S2, EIF3J, EIF3K, EIF4A2, EIF4G2, EIF5, ELOB, ELOC, ELOVL5, EMC7, EMP3, ENDOD1, ENHO, ENO1, ENO2, ENY2, EPDR1, ERH, ERP29, ESD, ETFB, ETFRF1, EZR, F3, FABP7, FADS2, FAM107A, FAM162A, FAM181B, FAM229B, FAM3C, FAU, FBXO2, FDFT1, FDPS, FERMT2, FEZ1, FIS1, FSTL1, FTH1, FTL, GABARAP, GABARAPL2, GADD45A, GADD45GIP1, GALNT10, GALNT15, GAP43, GAPDH, GBP2, GCSH, GDI1, GET1, GFAP, GHITM, GJA1, GLO1, GLUL, GNA12, GNAI2, GNAO1, GNAS, GNB1, GNG10, GNG12, GNG5, GPNMB, GPRC5B, GPX4, GRINA, GSN, GSTM3, GSTO1, GSTP1, GTF2A2, GTF2H5, GTF3C6, GUK1, H2AZ1, H2AZ2, H3-3A, H3-3B, HACD3, HADHA, HADHB, HCFC1R1, HEBP1, HEPACAM, HEPN1, HES1, HIGD1A, HIGD2A, HINT1, HLA-A, HLA-B, HLA-C, HLA-DPA1, HLA-E, HMGB1, HMGCS1, HMGN1, HMGN3, HNRNPA1, HNRNPA2B1, HNRNPC, HNRNPDL, HNRNPK, HSBP1, HSD17B12, HSP90AA1, HSP90AB1, HSP90B1, HSPA5, HSPA8, HSPB1, HSPB8, HSPD1, HSPE1, ID3, ID4, IDI1, IDS, IFI27L1, IFI27L2, IFI6, IFITM2, IFITM3, IGFBP7, IL33, IQCK, ISCU, ITGB1, ITM2B, ITM2C, JAM2, JUND, KGD4, KIF1A, KIF5B, KRT10, KRTCAP2, KTN1, LAGE3, LAMP1, LAMP2, LAMTOR1, LAMTOR2, LAMTOR4, LAMTOR5, LAP3, LAPTM4A, LDHB, LEPROT, LGALS1, LGALS3, LGALS3BP, LMO2, LMO4, LRMDA, LRP10, LSM3, LSM5, LSM7, LTAP1, LYRM2, MAN1C1, MAP1LC3B, MARCKS, MDH1, MDH2, METAP2, METRN, METTL5, MGLL, MGST1, MGST3, MICOS10, MICOS13, MIEN1, MIF, MLF2, MLLT11, MMP24OS, MORF4L1, MPC1, MPC2, MRFAP1, MRPL13, MRPL20, MRPL33, MRPL34, MRPL40, MRPL41, MRPL51, MRPL52, MRPL57, MRPS18C, MRPS21, MRPS24, MRPS28, MRPS33, MRPS6, MSMO1, MT1E, MT1G, MT1X, MT2A, MTCH1, MTCH2, MTLN, MTPN, MYL12B, MYL6, MZT2B, NAA38, NACA, NAMPT, NAP1L1, NARS1, NBDY, NDFIP1, NDRG4, NDUFA1, NDUFA11, NDUFA12, NDUFA13, NDUFA2, NDUFA3, NDUFA5, NDUFA6, NDUFA7, NDUFA8, NDUFAB1, NDUFAF3, NDUFAF8, NDUFB1, NDUFB10, NDUFB11, NDUFB2, NDUFB3, NDUFB4, NDUFB5, NDUFB6, NDUFB7, NDUFB8, NDUFB9, NDUFC1, NDUFC2, NDUFS3, NDUFS4, NDUFS5, NDUFS6, NDUFS7, NDUFS8, NDUFV2, NDUFV3, NEDD8, NENF, NFIC, NGRN, NHERF1, NHP2, NICOL1, NIPSNAP2, NMB, NME2, NOP10, NPC2, NPM1, NPNT, NR2F1, NTRK2, NUCKS1, NUDT4, NUPR1, OAT, OAZ1, OBSL1, OCIAD1, OGFRL1, OSBPL11, OSGIN2, OST4, PAIP2, PARK7, PBXIP1, PCBP1, PCBP2, PCMT1, PCNP, PCSK1N, PDCD5, PDCD6, PDLIM3, PEA15, PEBP1, PET100, PFDN2, PFDN5, PFKP, PFN1, PFN2, PGAM1, PGAM2, PGK1, PHPT1, PJA2, PKM, PLAAT3, PLAAT4, PLCD3, PMP2, PNKD, PNRC1, POLR2G, POLR2I, POLR2J, POLR2K, POLR2L, POMP, PPA1, PPIA, PPIB, PPIF, PPIG, PPP1CB, PPP2CB, PPP2R1A, PPT1, PRCP, PRDX1, PRDX2, PRDX3, PRDX4, PRDX5, PRDX6, PRKAR1A, PRMT2, PRNP, PRSS23, PSAP, PSAT1, PSMA1, PSMA2, PSMA3, PSMA4, PSMA6, PSMA7, PSMB1, PSMB2, PSMB3, PSMB4, PSMB5, PSMB6, PSME1, PSME2, PSMG2, PTGDS, PTGES3, PTMA, PTMS, PTP4A2, PTTG1IP, PYURF, RAB10, RAB14, RAB18, RAB1A, RAB21, RAB2A, RAB31, RAB4A, RAB5C, RAB7A, RABAC1, RAC1, RACK1, RAN, RASSF4, RBBP4, RBIS, RBM8A, RBX1, RCN1, RCN2, RDH11, REEP5, REX1BD, REXO2, RGMA, RHEB, RHOA, RHOC, RHOQ, RNASEK, RNF11, RNF181, RNF19A, RNF7, RO60, ROMO1, RPAIN, RPL10, RPL10A, RPL11, RPL12, RPL13, RPL13A, RPL14, RPL15, RPL17, RPL18, RPL18A, RPL19, RPL21, RPL22, RPL23, RPL23A, RPL24, RPL26, RPL26L1, RPL27, RPL27A, RPL28, RPL29, RPL3, RPL30, RPL31, RPL32, RPL34, RPL35, RPL35A, RPL36, RPL36A, RPL36AL, RPL37, RPL37A, RPL38, RPL39, RPL41, RPL5, RPL6, RPL7, RPL7A, RPL8, RPL9, RPLP0, RPLP1, RPLP2, RPN2, RPS10, RPS11, RPS12, RPS13, RPS14, RPS15, RPS15A, RPS16, RPS17, RPS18, RPS19, RPS19BP1, RPS2, RPS20, RPS21, RPS23, RPS24, RPS25, RPS26, RPS27, RPS27A, RPS27L, RPS28, RPS29, RPS3, RPS3A, RPS4X, RPS4Y1, RPS5, RPS6, RPS7, RPS8, RPS9, RPSA, RRM2B, RTL8C, RTN3, RTRAF, RWDD1, S100A10, S100A11, S100A13, S100A16, S100A6, S100B, SAP18, SAR1B, SARAF, SAT1, SAT2, SBDS, SC5D, SCAND1, SCARA3, SCARB2, SCD, SCOC, SCP2, SCRG1, SCRN1, SDCBP, SDHD, SEC11A, SEC11C, SEC61B, SEC61G, SEC62, SELENOF, SELENOH, SELENOK, SELENOM, SELENON, SELENOS, SELENOT, SELENOW, SEM1, SEPTIN2, SEPTIN7, SERBP1, SERF2, SERINC1, SERP1, SERPINA3, SET, SF3B5, SF3B6, SH3BGRL, SH3BGRL3, SKP1, SLC25A23, SLC25A3, SLC25A4, SLC25A5, SLIRP, SMDT1, SMIM26, SMIM29, SNRPB2, SNRPD1, SNRPD2, SNRPE, SNRPF, SNRPG, SNRPN, SNTA1, SNU13, SNX10, SNX3, SOD1, SOD2, SON, SOX2, SPAG16, SPARC, SPARCL1, SPCS1, SPCS2, SPTSSA, SQSTM1, SRI, SRP14, SRP9, SRRM1, SRSF9, SSB, SSBP1, SSPN, SSR3, SSR4, ST13, STARD7, STMP1, SUB1, SUMO2, SYPL1, SYT11, TAGLN2, TAPBP, TAX1BP1, TBCA, TCEA1, TCEAL4, TCEAL8, TCEAL9, THRA, TIMM10, TIMM13, TIMM8B, TIMP1, TIMP2, TIMP3, TKT, TM2D1, TMA7, TMBIM6, TMCO1, TMED10, TMED7, TMEM123, TMEM132A, TMEM147, TMEM14A, TMEM14B, TMEM14C, TMEM167A, TMEM219, TMEM256, TMEM258, TMEM50A, TMEM59, TMEM9B, TMSB10, TMSB4X, TMT1A, TOMM5, TOMM6, TOMM7, TPI1, TPP1, TPT1, TRAPPC1, TRAPPC5, TRIM47, TRMT112, TSC22D4, TSPAN3, TSPO, TTC3, TTYH1, TUBA1A, TUBA1B, TUBB, TUBB2B, TXN, TXNDC17, TXNL4A, UBA52, UBB, UBC, UBE2D2, UBE2L3, UBE2V1, UBL5, UBXN4, UFC1, UQCC2, UQCR10, UQCR11, UQCRB, UQCRFS1, UQCRH, UQCRQ, VAMP2, VAMP3, VAMP5, VAPA, VBP1, VCAM1, VDAC1, VDAC2, VEGFB, VIM, VKORC1, WASHC3, WASL, WBP2, WDR1, WDR83OS, WLS, YBX1, YWHAB, YWHAE, YWHAQ, YWHAZ, ZCRB1, ZFP36L1, ZNF106, ZNF226, ZNF706, ZNHIT1

Column: 41586_2026_10877_MOESM15_ESM.xlsx-60mo_-_CDM4-Unnamed_19
Genes (68): ABLIM1, ANK2, ASTN2, BMP2K, CASK, COBLL1, CTNNA2, CTNND2, DCLK1, DCLK2, DLG2, DST, ERBIN, FAM107A, FBXL7, FMN2, FRMD5, GFAP, GLIS3, GOLGA4, GPC5, GPC6, GPR158, ITPR2, LIMCH1, LRIG1, LRP1B, LSAMP, MACF1, MAGI2, MAML2, MAP1B, MT-ATP6, MT-ATP8, MT-CO1, MT-CO2, MT-CO3, MT-CYB, MT-ND1, MT-ND2, MT-ND3, MT-ND4, MT-ND4L, MT-ND5, MT-ND6, NAMPT, NAV3, NKAIN3, NLGN1, NPAS3, NRG3, PDZRN3, PLEKHA5, PPP2R2B, PRKD1, PRKG1, PSD3, QKI, ROBO2, RORA, SLCO3A1, SORBS1, SOX6, TNRC6A, TRPS1, WWOX, ZBTB20, ZFAND3

Column: 41586_2026_10877_MOESM15_ESM.xlsx-60mo_-_CDM4-Unnamed_33
Genes (278): ACTB, ACTG1, ALDOC, AMFR, ARL2, ARLN, ARPP19, ATOX1, ATP5F1D, ATP5F1E, ATP5IF1, ATP5MC1, ATP5MC2, ATP5MC3, ATP5ME, ATP5MF, ATP5MG, ATP5MJ, ATP5MK, ATP5PF, ATP6V0E1, ATP6V1G1, BAALC, BEX3, BNIP3, CALM1, CALM2, CDK2AP1, CFL1, CKB, CNN3, COMMD6, COPS9, COX17, COX5A, COX5B, COX6B1, COX6C, COX7A2, COX7B, COX7C, COX8A, COXFA4, CRYAB, CSTB, CTNNA1, CXXC5, CYB5R3, CYCS, CYSTM1, DAD1, DAZAP2, DBI, DDX5, DPYSL2, DSTN, DYNLL1, EEF1A1, EIF1, EIF4G2, ELOB, ENHO, ENO1, FABP7, FAM162A, FAU, FBXO2, FEZ1, FTH1, FTL, GABARAP, GABARAPL2, GAPDH, GNA13, GNB1, GPX4, GSTP1, GTF2H5, H3-3A, H3-3B, HIGD1A, HINT1, HMGB1, HMGN3, HNRNPA2B1, HNRNPDL, HNRNPH1, HSBP1, HSPB1, HSPB8, HSPE1, ID2, ID3, IFI27L2, IGFBP5, IQCK, JUND, LAMTOR5, LDHB, LGALS1, LRMDA, MAPRE2, MAPT, MDH1, METRN, MICOS10, MIF, MORF4L1, MPC1, MRPS6, MT1G, MT1X, MT2A, MT3, MTPN, MYL6, NACA, NDUFA1, NDUFA11, NDUFA13, NDUFA2, NDUFA3, NDUFB1, NDUFB2, NDUFB3, NDUFB4, NDUFB8, NDUFC1, NDUFS5, NDUFS6, NICOL1, NME2, NPC2, NR2F1, NUPR1, OAZ1, OST4, PCBP1, PCBP2, PEA15, PEBP1, PET100, PFN2, PGK1, PHPT1, PKM, PLSCR4, POLR2L, POMP, PPA1, PPIA, PPP1CB, PPP2CB, PRDX1, PRDX2, PRDX3, PRDX6, PREPL, PTMA, PTMS, RAB10, RBX1, RHEB, RHOA, RHOQ, RNASEK, ROMO1, RPL10, RPL11, RPL12, RPL13, RPL13A, RPL15, RPL17, RPL18, RPL19, RPL21, RPL22, RPL23, RPL23A, RPL24, RPL26, RPL27, RPL27A, RPL28, RPL30, RPL31, RPL32, RPL34, RPL35, RPL35A, RPL36, RPL36A, RPL37, RPL37A, RPL38, RPL39, RPL41, RPL5, RPL6, RPL7, RPL7A, RPL8, RPL9, RPLP1, RPLP2, RPS10, RPS11, RPS12, RPS13, RPS14, RPS15, RPS15A, RPS16, RPS17, RPS18, RPS19, RPS2, RPS20, RPS21, RPS23, RPS24, RPS25, RPS26, RPS27, RPS27A, RPS27L, RPS28, RPS29, RPS3A, RPS6, RPS7, RPS8, RPS9, S100A10, S100B, SAT1, SCP2, SEC61B, SEC61G, SELENOH, SELENOK, SELENOW, SEM1, SERF2, SH3BGRL, SKP1, SNRPG, SNX3, SOD1, SOX2, SOX9, SRP14, SRP9, ST13, STMP1, SUB1, SUMO2, TBCA, TMA7, TMEM258, TMSB4X, TOMM7, TPI1, TPT1, TSC22D4, TXN, UBA52, UBL5, UQCR10, UQCR11, UQCRB, UQCRH, UQCRQ, WBP2, YWHAE, YWHAZ, ZFAND5

Column: 41586_2026_10877_MOESM15_ESM.xlsx-Heterochronic_-_Old-Unnamed_14
Genes (2324): A1BG, AAMDC, AARS1, AASS, AATF, ABCD3, ABCE1, ACAA1, ACAA2, ACADM, ACADVL, ACBD5, ACBD6, ACLY, ACO2, ACOT9, ACOX1, ACP1, ACTL6A, ACTN1, ACTN4, ACYP1, ADAM9, ADD3, ADGRG1, ADGRV1, ADH5, ADI1, ADIPOR1, ADISSP, ADK, ADPRS, ADRM1, ADSL, ADSS2, AFG3L2, AGGF1, AGO2, AGPAT5, AHCTF1, AHCY, AHCYL1, AHI1, AIDA, AIF1L, AIG1, AIMP1, AK2, AK3, AK6, AKAP12, AKIRIN1, AKIRIN2, AKR7A2, AKT1, ALDH3A2, ALDH7A1, ALDH9A1, ALG5, ALKBH5, ALYREF, AMZ2, ANAPC11, ANAPC15, ANAPC16, ANKHD1, ANKRD10, ANKRD26, ANKRD28, ANKRD9, ANP32A, ANP32B, ANP32E, ANTKMT, ANTXR1, ANXA1, ANXA2, ANXA5, ANXA7, AOPEP, AP1S2, AP2A1, AP5M1, APCDD1, APH1A, APIP, APMAP, APOE, APPBP2, APRT, APTX, AQR, ARCN1, ARF6, ARFGAP3, ARFIP2, ARHGAP12, ARHGAP5, ARHGDIA, ARID5B, ARIH2, ARL1, ARL2, ARL2BP, ARL3, ARL6IP1, ARL6IP4, ARL6IP6, ARLN, ARMC10, ARMC8, ARPP19, ARX, ASAH1, ASAP1, ASAP2, ASCL1, ASF1A, ASNSD1, ASPH, ASPM, ASPSCR1, ASRGL1, ATAD2, ATAD5, ATF6, ATF7IP, ATG10, ATG101, ATG3, ATM, ATP1A2, ATP1B2, ATP1B3, ATP2A2, ATP2B4, ATP5MC2, ATP6AP1, ATP6V0E1, ATRAID, ATXN2L, AUP1, AURKAIP1, AURKB, B2M, B3GALNT2, B3GAT3, BABAM1, BAG1, BAG5, BANF1, BARD1, BAX, BAZ1A, BAZ1B, BBX, BCAN, BCAP29, BCCIP, BCL7C, BDH2, BFAR, BID, BIRC5, BLOC1S1, BLVRA, BLVRB, BMP7, BMPR1A, BMS1, BNIP2, BOC, BOD1, BOLA3, BPNT2, BRCA1, BRD7, BRD8, BRIX1, BRMS1, BRMS1L, BROX, BSG, BTG2, BTG3, BUB1, BUB3, BUD31, C12orf75, C14orf119, C19orf53, C1D, C1QL1, C1orf122, C1orf35, C1orf54, C21orf58, C22orf39, C5orf15, C8orf33, CACYBP, CALCOCO2, CALD1, CALM3, CALR, CALU, CAMK2D, CAMTA1, CANX, CAPNS1, CAPZA1, CARHSP1, CASC3, CASP3, CASP6, CASP8AP2, CAV1, CBL, CBX4, CBX5, CBY1, CCAR1, CCDC106, CCDC14, CCDC167, CCDC25, CCDC34, CCDC47, CCDC59, CCDC6, CCDC91, CCM2, CCNA2, CCNB1, CCNB2, CCNC, CCND1, CCND2, CCNG1, CCNH, CCNL1, CCNY, CCP110, CCS, CCT4, CCT5, CCT7, CD151, CD164, CD2BP2, CD320, CD44, CD47, CD59, CD63, CD81, CD9, CD99, CDC123, CDC20, CDC25B, CDC26, CDC34, CDC37, CDC42BPB, CDC42EP4, CDC73, CDCA3, CDCA7, CDCA7L, CDH2, CDK1, CDK12, CDK16, CDK19, CDK2AP1, CDK2AP2, CDK4, CDK5RAP2, CDK5RAP3, CDK6, CDKN2C, CDKN3, CDT1, CEBPZ, CENPA, CENPE, CENPF, CENPH, CENPK, CENPM, CENPN, CENPQ, CENPU, CENPV, CENPW, CENPX, CEP63, CEP78, CERT1, CETN2, CFAP20, CFAP298, CFAP36, CFAP97, CGGBP1, CHAF1A, CHCHD1, CHCHD10, CHCHD3, CHCHD5, CHD1, CHD4, CHD7, CHEK1, CHID1, CHLSN, CHMP4A, CHMP4B, CHPT1, CHST10, CHTOP, CHURC1, CIB1, CIBAR1, CINP, CIP2A, CISD1, CISD2, CKAP2, CKAP2L, CKAP4, CKAP5, CKB, CKLF, CKS1B, CKS2, CLDND1, CLIC1, CLIC4, CLINT1, CLNS1A, CLPTM1, CLPTM1L, CLPX, CLSPN, CLSTN1, CLTC, CLU, CMC1, CMC2, CMSS1, CMTM6, CNBP, CNIH1, CNIH4, CNN3, CNOT1, CNP, CNPY2, CNPY3, CNTFR, CNTLN, COA1, COA4, COA5, COA6, COL11A1, COMMD1, COMMD10, COMMD4, COMMD5, COMMD9, COMT, COPB1, COPB2, COPRS, COPS5, COPS6, COPS8, COPZ1, COQ4, COQ9, CORO1B, COX11, COX14, COX17, COX8A, CPAP, CPNE1, CPSF2, CPSF3, CPSF6, CPSF7, CRELD2, CREM, CRLS1, CRTAP, CRYAB, CSE1L, CSNK1G2, CSNK2A2, CSNK2B, CSPG5, CST3, CSTB, CSTPP1, CTBP1, CTBP2, CTCF, CTDSP2, CTDSPL2, CTNNA1, CTNNAL1, CTNNB1, CTNNBIP1, CTNNBL1, CTR9, CTSB, CTSD, CTTN, CUEDC2, CUL1, CUL3, CWC15, CWC27, CXCL14, CXXC5, CYB5A, CYB5B, CYB5R3, CYBA, CYC1, CYFIP1, CYP51A1, CYSTM1, CZIB, DACH1, DAD1, DAG1, DAP3, DARS1, DAXX, DAZAP1, DAZAP2, DBF4, DBI, DBNDD2, DBNL, DBP, DCAF13, DCAF16, DCAF7, DCAF8, DCLK2, DCLRE1C, DCP1A, DCP2, DCPS, DCTPP1, DCXR, DDB1, DDOST, DDR1, DDT, DDX23, DDX27, DDX39A, DDX42, DDX46, DDX50, DECR1, DEGS1, DEK, DENND10, DENND5A, DENR, DERA, DERL2, DESI2, DFFA, DGCR6L, DHFR, DHRS3, DHRS7, DHTKD1, DHX15, DHX40, DHX9, DKC1, DKK3, DLG4, DLG5, DLGAP5, DMAC1, DMAC2, DMAC2L, DMRTA2, DMTF1, DMWD, DNAJA2, DNAJC1, DNAJC2, DNAJC21, DNAJC4, DNAJC9, DNMT1, DNPH1, DNTTIP1, DNTTIP2, DOCK7, DOK5, DPF2, DPM1, DPM2, DPM3, DPP7, DPY30, DRG1, DST, DTWD1, DTYMK, DUSP1, DUT, DYNC2I2, DYNLT2B, DZIP1, E2F1, E2F3, E2F5, EBNA1BP2, EBPL, ECH1, ECHDC1, ECHS1, ECI1, ECI2, ECT2, EEA1, EEF1A1, EEF1AKMT2, EEF1D, EEF1E1, EEF1G, EFHD1, EFHD2, EFR3B, EFTUD2, EGLN3, EGR1, EHBP1, EHMT2, EIF1AY, EIF2AK1, EIF2AK2, EIF2AK4, EIF2B2, EIF2S1, EIF2S2, EIF2S3, EIF3A, EIF3B, EIF3D, EIF3E, EIF3F, EIF3G, EIF3I, EIF3J, EIF3L, EIF3M, EIF4A3, EIF4E2, EIF4EBP2, EIF4G1, EIF4H, EIF5A, EIF5B, ELAVL1, ELOF1, ELP4, ELP6, EMC2, EMC3, EMC6, EMC8, EMC9, EMD, EMG1, EMP3, EMX2, ENO1, ENOPH1, ENSA, ENY2, EPN2, ERBIN, ERCC1, ERCC6L2, ERG28, ERGIC2, ERGIC3, ERH, ERI3, ERLEC1, ERP29, ERP44, ERVK3-1, ESCO2, ESD, ETF1, ETFA, ETFRF1, ETV1, EWSR1, EXOSC3, EXOSC6, EXOSC7, EXOSC8, EXOSC9, EXTL2, EZH2, F3, FAAP20, FABP5, FABP7, FADS1, FADS2, FAF1, FAF2, FAHD1, FAM120A, FAM120AOS, FAM162A, FAM168B, FAM174C, FAM229B, FAM3C, FAM50A, FANCI, FARSA, FARSB, FASTK, FAT1, FBL, FBLN1, FBXO5, FBXW5, FDPS, FDX1, FDX2, FEN1, FERMT2, FEZ2, FGFR1, FH, FHL1, FIBP, FKBP3, FKBP4, FLAD1, FLNA, FLOT1, FMC1, FMR1, FNDC3A, FNIP1, FNTA, FOS, FOXM1, FOXRED2, FRMD4A, FRYL, FSAF1, FSCN1, FSTL1, FTH1, FTL, FUBP1, FUBP3, FUNDC1, FUS, FXR1, G3BP1, G6PC3, GADD45A, GADD45GIP1, GAPDH, GAR1, GART, GATAD1, GCA, GCAT, GCSH, GDE1, GDI2, GET3, GFAP, GFUS, GGCT, GGH, GGNBP2, GID8, GINM1, GINS2, GJC1, GLCCI1, GLI3, GLO1, GLRX2, GLRX3, GLRX5, GLT8D1, GLTP, GLUD1, GLUL, GLYR1, GMCL1, GMNN, GMPR2, GMPS, GNAI2, GNAI3, GNB2, GNB4, GNG10, GNG11, GNG12, GNG5, GNL2, GNL3, GNPDA1, GOLGA4, GOLGA7, GOLIM4, GOLM2, GORASP2, GOSR1, GPAA1, GPANK1, GPATCH11, GPATCH4, GPC1, GPCPD1, GPI, GPM6B, GPN3, GPR137B, GPS1, GPS2, GPSM2, GPX4, GRHPR, GRINA, GRN, GSN, GSTM3, GSTO1, GSTP1, GTF2A1, GTF2F2, GTF2H3, GTF3A, GTF3C1, GTPBP4, GTPBP6, GTSE1, H1-2, H1-3, H1-4, H2AC20, H2AX, H2AZ1, H2AZ2, H4C3, HABP4, HACD3, HACL2, HADH, HADHA, HADHB, HAT1, HAUS1, HAUS6, HAUS8, HAX1, HBP1, HBS1L, HCFC1, HDAC1, HDAC3, HDDC2, HDGF, HDGFL2, HDHD2, HDLBP, HEG1, HELLS, HELZ, HES1, HES4, HES5, HES6, HEY1, HIBCH, HIF1A, HIGD1A, HIGD2A, HIKESHI, HINT1, HINT2, HIP1, HIPK2, HIRIP3, HK1, HLA-A, HLA-B, HLA-C, HMG20B, HMGA1, HMGB1, HMGB2, HMGB3, HMGN1, HMGN2, HMGN3, HMGN4, HMGN5, HMGXB4, HMMR, HNRNPA1, HNRNPA2B1, HNRNPA3, HNRNPAB, HNRNPC, HNRNPD, HNRNPF, HNRNPH3, HNRNPL, HNRNPLL, HNRNPM, HNRNPR, HNRNPU, HNRNPUL1, HNRNPUL2, HP1BP3, HSD17B10, HSD17B12, HSD17B4, HSDL2, HSP90B1, HSPA13, HSPA5, HSPA9, HSPB1, HSPD1, HSPE1, HSPH1, HTRA1, HTRA2, HYAL2, HYI, IARS1, IARS2, ICE1, ICE2, ID1, ID3, ID4, IDH2, IDH3B, IDH3G, IER3IP1, IER5, IFI27L1, IFI27L2, IFI6, IFNAR1, IFT22, IFT25, IFT38, IFT43, IFT52, IFT57, IFT81, IGF2BP3, IGFBP4, IGFBP7, ILF2, ILF3, ILK, ILKAP, IMMP1L, IMMT, IMP4, IMPDH2, INSM1, INTS10, INTS11, INTS6, INTU, IPO5, IPO7, IQGAP1, IQGAP2, IRS2, ISCA2, ISOC2, IST1, ISY1, ITGAE, ITGB1, ITGB3BP, ITGB8, ITM2B, ITM2C, ITPA, IVD, IVNS1ABP, JADE1, JAGN1, JAK1, JKAMP, JPT2, JTB, JUNB, KARS1, KAT5, KAT7, KATNA1, KCMF1, KCTD20, KDELR1, KDELR2, KDSR, KHDC4, KHSRP, KIAA0586, KIAA1143, KIF11, KIF15, KIF20B, KIF22, KIF5B, KIFBP, KIFC1, KLF6, KLHDC2, KLHDC3, KLHL42, KMT5A, KNL1, KNOP1, KNSTRN, KPNA2, KPNA6, KPNB1, KRIT1, KRR1, KRTCAP2, KTN1, KXD1, LAGE3, LAMP1, LAMP2, LAMTOR1, LAMTOR2, LAMTOR3, LAMTOR4, LAP3, LAPTM4B, LARP1B, LARP7, LBR, LCORL, LDHA, LDHB, LEF1, LGALS1, LGALS3, LGALS3BP, LHX2, LIMA1, LIMS1, LITAF, LIX1, LIX1L, LLPH, LMAN1, LMAN2, LMNA, LMNB1, LMO2, LONP1, LPIN2, LRIG1, LRP4, LRP6, LRPAP1, LRR1, LRRC3B, LRRC41, LRRC42, LRRC58, LRRC59, LRRC75A, LRRCC1, LRRFIP1, LRRFIP2, LSM14A, LSM2, LSM3, LSM4, LSM5, LSM6, LSM8, LTAP1, LTBP1, LTBP3, LTV1, LUC7L2, LYAR, LYRM2, LYRM4, LYSET, M6PR, MACROD1, MACROH2A1, MACROH2A2, MAD2L1, MAF1, MAFG, MAGI1, MAGOH, MAGOHB, MALSU1, MALT1, MANF, MAP1A, MAP3K20, MAPK1, MAPK1IP1L, MAT2A, MAT2B, MAX, MAZ, MBD2, MBD3, MBD4, MCFD2, MCL1, MCM3, MCM4, MCM5, MCM7, MCMBP, MCRS1, MCUB, MDK, MDP1, MEA1, MED1, MED11, MED27, MED28, MED30, MED4, MED8, MEGF10, MESD, METAP2, METRN, METTL23, METTL26, METTL5, METTL9, MFAP1, MFGE8, MGAT4B, MGME1, MIB1, MICOS10, MICU1, MICU2, MID1, MID1IP1, MIER1, MIS18A, MIS18BP1, MKI67, MKLN1, MLC1, MLEC, MLF2, MLLT1, MLLT10, MLST8, MMS22L, MMUT, MNAT1, MOB1A, MOCS2, MORF4L2, MORN2, MPC1, MPDZ, MPHOSPH9, MPPED2, MPST, MPV17, MRPL1, MRPL11, MRPL12, MRPL13, MRPL14, MRPL17, MRPL18, MRPL19, MRPL2, MRPL20, MRPL21, MRPL22, MRPL27, MRPL28, MRPL3, MRPL33, MRPL35, MRPL36, MRPL37, MRPL38, MRPL4, MRPL40, MRPL46, MRPL47, MRPL50, MRPL51, MRPL52, MRPL55, MRPL57, MRPL58, MRPL9, MRPS11, MRPS12, MRPS14, MRPS15, MRPS16, MRPS17, MRPS18B, MRPS18C, MRPS2, MRPS22, MRPS26, MRPS28, MRPS30, MRPS33, MRPS34, MRPS7, MRTO4, MSH2, MSH6, MSI1, MSI2, MSN, MSRB2, MSX2, MT-ATP8, MT-CO1, MT-CO2, MT-CO3, MT-CYB, MT-ND4, MT1X, MT2A, MTA1, MTCH1, MTCH2, MTDH, MTG1, MTHFD1, MTIF3, MTLN, MTRES1, MTRFR, MTURN, MTX1, MVB12A, MXD3, MXRA7, MYBL2, MYDGF, MYEF2, MYH10, MYL12A, MYO10, MYO6, MZT1, MZT2A, MZT2B, NAA15, NAA20, NAA38, NAA50, NABP2, NACA, NAE1, NANS, NAP1L1, NAP1L4, NASP, NAT14, NAXE, NBEAL1, NBN, NCAN, NCAPD2, NCAPD3, NCAPG, NCAPH, NCBP2AS2, NCSTN, NDC80, NDUFA10, NDUFA2, NDUFA6, NDUFA7, NDUFAF3, NDUFAF8, NDUFB3, NDUFB5, NDUFB6, NDUFC1, NDUFS4, NDUFS6, NDUFV1, NDUFV3, NEDD1, NEDD8, NELFB, NELFCD, NELFE, NENF, NES, NFATC2IP, NFE2L2, NFIA, NFIC, NFKBIA, NFYB, NFYC, NGLY1, NHLRC3, NHP2, NIFK, NINJ1, NIPA2, NIPSNAP2, NIT2, NKAIN3, NKAP, NKAPD1, NME2, NME3, NME4, NNT, NOC3L, NOL10, NOL12, NOL7, NOL8, NONO, NOP53, NOP56, NOP58, NOPCHAP1, NOSIP, NOTCH1, NOTCH2, NPC2, NPM1, NPY, NQO1, NR2F2, NRARP, NRBP1, NRCAM, NSD2, NSL1, NSMCE2, NSMCE4A, NSRP1, NT5C, NT5DC2, NTHL1, NTMT1, NTPCR, NUBP2, NUCB1, NUCKS1, NUCLEOLIN, NUDC, NUDCD2, NUDT1, NUDT16L1, NUDT21, NUDT4, NUDT5, NUDT9, NUF2, NUFIP2, NUMA1, NUP107, NUP214, NUP42, NUP50, NUP62, NUP88, NUSAP1, NUTF2, NXN, NXT1, OARD1, OAT, OAZ1, OBSL1, OGFRL1, ORAI2, ORC3, ORC6, ORMDL1, OS9, OSBPL1A, OSER1, OSGIN2, OST4, OSTC, OTX1, OXLD1, OXR1, P4HB, PA2G4, PABPC4, PAG1, PAGR1, PAICS, PAIP1, PALLD, PANK2, PAPOLA, PAQR4, PARK7, PARL, PARP1, PATZ1, PAX6, PAXBP1, PAXX, PBK, PCBD1, PCBP2, PCCB, PCGF5, PCID2, PCLAF, PCM1, PCNA, PCNP, PDCD6, PDCL3, PDHB, PDIA3, PDIA4, PDIA6, PDLIM2, PDLIM3, PDLIM4, PDLIM7, PDP1, PDS5A, PDS5B, PDXK, PDZD11, PDZRN3, PEA15, PEF1, PEX10, PEX2, PFDN4, PFDN6, PFKL, PFKP, PFN1, PFN2, PGAM1, PGD, PGLS, PGM3, PGP, PGRMC2, PHB1, PHB2, PHF10, PHF19, PHF23, PHGDH, PHIP, PHLDA1, PHLPP1, PHYKPL, PICALM, PIGX, PIH1D1, PIM3, PIMREG, PIN1, PINK1, PITHD1, PITPNA, PKIG, PKM, PKN1, PKN2, PLA2G12A, PLAAT3, PLAGL1, PLCB1, PLCE1, PLEKHB2, PLGRKT, PLIN2, PLIN3, PLPP3, PLPP5, PLPPR4, PLXNC1, PMF1, PMM1, PMP2, PMP22, PMPCB, PMVK, PNKD, PNKP, PNMA2, PNN, PNPT1, PNRC1, PNRC2, POLD2, POLD3, POLDIP2, POLDIP3, POLE3, POLE4, POLK, POLR1F, POLR1H, POLR2A, POLR2C, POLR2D, POLR2E, POLR2G, POLR2H, POLR2I, POLR2J, POLR2K, POLR2L, POLR3GL, POLR3K, POMGNT1, PON2, POU2F1, POU3F2, PPA2, PPIA, PPIG, PPIH, PPIL3, PPIL4, PPM1B, PPP1CA, PPP1CB, PPP1CC, PPP1R35, PPP2R3C, PPP4C, PPP4R1, PPP4R2, PPP4R3B, PPP5C, PPP6R3, PPT1, PRADC1, PRC1, PRCC, PRDX3, PRDX4, PRDX6, PRELID1, PREX1, PREX2, PRIM1, PRKAG1, PRKCSH, PRKD3, PRKDC, PRKRA, PRMT5, PRNP, PRP4K, PRPF31, PRPF38A, PRPF38B, PRPF4, PRPF40A, PRPSAP1, PRR13, PRRT2, PRSS23, PRXL2A, PSAP, PSAT1, PSD3, PSENEN, PSIP1, PSMA1, PSMA2, PSMA3, PSMA4, PSMA5, PSMB1, PSMB10, PSMB2, PSMB3, PSMB4, PSMB6, PSMB8, PSMB9, PSMC2, PSMC3, PSMC5, PSMD1, PSMD13, PSMD2, PSMD4, PSMD6, PSMD9, PSME1, PSME2, PSME3IP1, PSMF1, PSMG1, PSMG2, PSMG4, PSPC1, PSRC1, PTAR1, PTBP1, PTBP3, PTCD3, PTGES3, PTGFRN, PTGR1, PTGR3, PTK2, PTN, PTPN11, PTPN12, PTPRA, PTPRG, PTPRZ1, PTRHD1, PTTG1, PTTG1IP, PUF60, PWP1, PXMP2, QDPR, QKI, QPRT, RAB11FIP2, RAB13, RAB1B, RAB21, RAB22A, RAB31, RAB32, RAB3B, RAB4A, RAB5A, RAB8A, RAB9A, RABGGTB, RABL6, RACGAP1, RACK1, RAD1, RAD21, RAD23A, RAD51AP1, RAD51C, RALA, RALGAPA2, RALY, RAN, RANBP1, RANBP2, RANGAP1, RANGRF, RAP1A, RAP1B, RARS1, RB1, RBBP7, RBCK1, RBIS, RBM10, RBM12B, RBM17, RBM22, RBM28, RBM42, RBM8A, RBMX, RBMX2, RBP1, RCC2, RCN1, RCN2, RDX, RECQL, REEP3, REEP5, REPIN1, REPS1, RER1, REST, RETREG1, RETREG2, REV3L, REX1BD, REXO2, RFC1, RFC2, RFC4, RFXANK, RHEB, RHNO1, RHOA, RHOBTB3, RHOC, RHOQ, RHOT1, RIF1, RIT1, RNASEH2B, RNASEH2C, RNF10, RNF114, RNF115, RNF126, RNF13, RNF141, RNF145, RNF181, RNF20, RNF7, RNH1, ROBO1, ROCK1, ROCK2, RPA1, RPA2, RPA3, RPL10A, RPL11, RPL12, RPL13, RPL13A, RPL14, RPL15, RPL17, RPL18, RPL18A, RPL19, RPL21, RPL22, RPL22L1, RPL23, RPL23A, RPL26, RPL26L1, RPL27, RPL27A, RPL28, RPL29, RPL3, RPL30, RPL32, RPL34, RPL35, RPL35A, RPL36, RPL36A, RPL36AL, RPL37, RPL39, RPL39L, RPL4, RPL41, RPL5, RPL6, RPL7, RPL7A, RPL8, RPL9, RPLP0, RPLP1, RPLP2, RPN1, RPN2, RPP30, RPRD1A, RPS10, RPS12, RPS14, RPS15, RPS15A, RPS16, RPS17, RPS18, RPS19, RPS2, RPS20, RPS21, RPS23, RPS24, RPS25, RPS27, RPS27A, RPS27L, RPS28, RPS29, RPS3, RPS3A, RPS4X, RPS4Y1, RPS5, RPS6, RPS6KB2, RPS7, RPS8, RPS9, RPSA, RRAGC, RRAGD, RRM1, RRM2, RRP36, RRP7A, RSL1D1, RSRC1, RSRC2, RTCB, RTF2, RTKN2, RUVBL1, RUVBL2, RWDD4, RYK, S100B, SAC3D1, SACS, SAE1, SAFB2, SALL1, SAMD1, SAMD4B, SAP30, SAP30BP, SAR1A, SAR1B, SART1, SAT1, SBDS, SCAF11, SCAMP4, SCCPDH, SCD, SCFD1, SCO1, SCP2, SCRG1, SCRN1, SDCBP, SDF4, SDHA, SDHB, SDHC, SDHD, SDR39U1, SEC11A, SEC14L1, SEC22B, SEC61A1, SECISBP2L, SEL1L, SEL1L3, SELENOF, SELENOH, SELENOK, SELENON, SELENOP, SELENOS, SELENOT, SEM1, SEMA6A, SENP6, SEPHS1, SEPTIN10, SEPTIN11, SEPTIN2, SEPTIN7, SEPTIN9, SERF2, SERP1, SERPINE2, SESN3, SETX, SEZ6L, SF1, SF3A1, SF3A2, SF3A3, SF3B3, SF3B4, SF3B5, SFPQ, SFRP1, SFT2D1, SFXN5, SGCB, SGCE, SGO1, SGO2, SH3BGRL, SH3GLB1, SH3PXD2A, SHARPIN, SHMT2, SHROOM3, SIPA1L2, SIVA1, SKA2, SKIC3, SLAIN1, SLBP, SLC16A1, SLC1A2, SLC1A3, SLC25A1, SLC25A11, SLC25A3, SLC25A33, SLC25A37, SLC25A39, SLC25A5, SLC25A6, SLC2A4RG, SLC2A8, SLC30A9, SLC35B1, SLC35F1, SLC35H1, SLC39A1, SLC3A2, SLC6A8, SLC75A1, SLF2, SLK, SLX9, SMAD1, SMAD5, SMAD9, SMARCA1, SMARCA5, SMARCC1, SMARCC2, SMC1A, SMC2, SMC3, SMC4, SMC5, SMCHD1, SMDT1, SMIM10L1, SMIM19, SMIM20, SMIM26, SMIM30, SMIM7, SMNDC1, SMU1, SNAP29, SNAPIN, SNCAIP, SND1, SNF8, SNRNP200, SNRNP25, SNRNP40, SNRNP70, SNRPA, SNRPA1, SNRPB, SNRPC, SNRPD1, SNRPD2, SNRPD3, SNRPE, SNRPF, SNRPG, SNX1, SNX17, SNX2, SNX3, SNX5, SNX6, SOCS2, SOD1, SOD2, SORBS1, SORT1, SOX1, SOX2, SOX6, SOX9, SP3, SPAG16, SPAG7, SPARC, SPART, SPATC1L, SPATS2L, SPC25, SPCS1, SPCS3, SPG11, SPG21, SPG7, SPNS1, SPPL2A, SPRING1, SPTLC1, SPTSSA, SQSTM1, SRA1, SREK1, SRFBP1, SRGAP2, SRGAP2C, SRI, SRP68, SRRM1, SRRT, SRSF1, SRSF10, SRSF2, SRSF3, SRSF4, SRSF6, SRSF7, SRSF9, SSB, SSBP1, SSBP4, SSNA1, SSR1, SSR3, SSRP1, SSX2IP, ST13, STAG2, STAMBP, STARD7, STAT3, STIP1, STK11, STK17A, STK24, STK4, STMN3, STOML2, STOX1, STOX2, STRN3, STT3B, STX10, STX16, STX18, STX2, STX8, STXBP3, SUCO, SUGP2, SUGT1, SUMF2, SUMO3, SUPT16H, SURF1, SURF2, SURF4, SUZ12, SVIL, SWI5, SYAP1, SYNCRIP, SYNE1, SYNE2, SYNGR1, SYNM, SYPL1, SZRD1, TACC3, TADA3, TAF10, TAF15, TAF1D, TAF6, TAGLN2, TALDO1, TAPBP, TARDBP, TARS1, TAX1BP1, TBC1D1, TBC1D15, TBC1D7, TBCD, TBL1XR1, TCEA1, TCEA2, TCEAL3, TCEAL9, TCERG1, TCF25, TCF3, TCIM, TEAD1, TECR, TET1, TEX264, TFAP2C, TFDP1, TFDP2, TFG, TGIF1, TGS1, THAP12, THAP7, THOC2, THOC7, THUMPD1, THUMPD3, TIAL1, TIMCC, TIMM10, TIMM13, TIMM23, TIMM50, TIMM9, TIMMDC1, TIMP1, TIMP2, TJP1, TKT, TLE1, TLK1, TLN1, TM2D2, TM7SF2, TM9SF1, TM9SF2, TM9SF4, TMA7, TMBIM4, TMBIM6, TMCO1, TMED10, TMED2, TMED4, TMED5, TMED9, TMEM106C, TMEM123, TMEM126B, TMEM131, TMEM132B, TMEM134, TMEM141, TMEM147, TMEM14C, TMEM167A, TMEM170A, TMEM179B, TMEM18, TMEM205, TMEM208, TMEM218, TMEM219, TMEM223, TMEM230, TMEM237, TMEM256, TMEM258, TMEM259, TMEM33, TMEM47, TMEM60, TMEM87A, TMEM9, TMEM97, TMEM98, TMPO, TMTC4, TMX1, TMX2, TNC, TNFRSF19, TNPO3, TOMM22, TOMM40, TOMM5, TOMM6, TOMM7, TOP1, TOP2A, TOPBP1, TOPORS, TOR1AIP2, TOX3, TP53BP2, TP53I13, TP53I3, TPI1, TPR, TPRKB, TPT1, TPX2, TRA2B, TRAP1, TRAPPC2L, TRAPPC6A, TRIAP1, TRIM24, TRIM28, TRIM37, TRIM9, TRIOBP, TRIP11, TRMT112, TRPT1, TSC22D2, TSC22D4, TSEN15, TSEN34, TSFM, TSLIG1, TSLIG3B, TSN, TSPAN3, TSPAN31, TSPAN6, TSR1, TSR2, TSSC4, TTC19, TTYH1, TTYH3, TUBA1B, TUBB4B, TUBB6, TUBG1, TULP3, TXLNA, TXN2, TXNDC12, TXNDC17, TXNIP, TXNRD1, TYMS, U2AF2, UBA2, UBA3, UBA52, UBALD2, UBB, UBE2A, UBE2C, UBE2D3, UBE2E1, UBE2G2, UBE2L3, UBE2N, UBE2Q2, UBE2S, UBE2T, UBL3, UBL5, UBR5, UBTF, UBXN2A, UBXN4, UCHL3, UCHL5, UCP2, UFC1, UFD1, UFL1, UGP2, UHRF1, UMPS, UNC50, UNC5B, UPF3B, UQCC2, UQCC3, UQCRB, UQCRC1, URI1, URM1, UROD, UROS, USF2, USO1, USP1, USP13, USP16, USP39, USP48, USP5, USP8, UTP6, UXT, VAMP5, VBP1, VCF1, VCF2, VCP, VEGFB, VIM, VIRMA, VKORC1, VMA21, VOPP1, VPS25, VPS26A, VPS36, VRK1, VTA1, VTI1B, WAPL, WASF2, WASF3, WASHC3, WASL, WBP1, WBP11, WBP2, WBP4, WDFY2, WDR1, WDR18, WDR45B, WDR54, WDR73, WDR74, WEE1, WIPI2, WNK1, WSCD1, XPO1, XRCC1, XRCC5, XRCC6, YAF2, YBX3, YEATS4, YIF1A, YIPF6, YME1L1, YY1, ZBTB20, ZBTB7A, ZC3H14, ZC3H18, ZCRB1, ZEB1, ZFHX4, ZFP36L1, ZFP36L2, ZFP91, ZFPL1, ZFTRAF1, ZFYVE16, ZFYVE21, ZIC2, ZMYM4, ZNF106, ZNF146, ZNF22, ZNF24, ZNF511, ZNF593, ZNF664, ZNF706, ZNF721, ZNF738, ZNF75A, ZNF771, ZNRD2, ZNRF3, ZRANB1, ZRANB2, ZSWIM7, ZWINT
